Source: Rummagene, which extracts columns of genes from supplementary tables. Genes are given as human symbols even where the study used another organism, and not in the table's order.

Genes (8): CTCF, KLF6, SETD2, TFAP2A, ATF2, MLX, KLF4, CREB1
Column: 41420_2021_792_MOESM1_ESM.docx-0-Gene_Symbol
Caption: led cells more resistant to DNA damage-induced cell death (Fig. 1b and Supplementary Fig. **1a**)  supplementary information

Paper: PMC8685276
